Source: Rummagene, which extracts columns of genes from supplementary tables. Genes are given as human symbols even where the study used another organism, and not in the table's order.

Genes (16): ADGRB3, DOCK7, GAPVD1, KIF14, KMT2C, KMT2D, LRFN2, MYO3A, OBSL1, OR2K2, PIWIL4, SLCO5A1, SMYD1, TNXB, UBN2, WDR11
Column: oncotarget-08-64685.nxml--gene
Caption: common mutations shared by mouse and human MBs, we compared the mutations identified from **1**  Common non-synonymous mutations shared by mouse models and human MBs from four previous publicationsBAI3DOCK7GAPVD1KIF14LRFN2KMT2DKMT2CMYO3AOBSL1OR2K2PIWIL4SLCO5A1SMYD1TNXBUBN2WDR11

Paper: PMC5630286
